Gene lists read by software from the paper's tables and supplementary files (Rummagene). Names were converted to human gene symbols, whatever the organism studied; row order is not kept.

Genes (30): ACADL, ACADM, ACADS, ALMS1, ASB17, CABP1, CAMSAP2, FADS2, HNF4G, KANSL1L, LARGE1, LARGE2, LRFN2, MLEC, MSH4, MYL1, MYRF, NAT8, NR3C2, NRAS, PEX16, PHF21A, RABGGTB, RPE, SLC44A5, SPPL3, TGFA, TPRKB, UNC119B, UNC80
Column: GGN2-6-e00032.nxml-TABLE_2-Gene

Genes (6): ADARB2, ARHGAP18, DCP1A, ERC2, MXD3, ZNF93
Column: GGN2-6-e00032.nxml-TABLE_3-Gene

Genes (10): FADS2, GALNT8, MOXD1, NT5DC1, SLC2A9, SLCO1B1, SNX10, TMEM229B, TP63, ZFP69B
Column: GGN2-6-e00032-s001.docx-0-Gene

Paper: PMC12747543
